Paper: PMC5759320
Gene lists read by software from the paper's tables and supplementary files (Rummagene). Names were converted to human gene symbols, whatever the organism studied; row order is not kept.

Column: v1.xml-Table_1-Gene_name
Genes (8): AFP CD34 CD44 ITGA6 KIT KRT19 PROM1 THY1
